Paper: PMC11340773
Source: Rummagene, which extracts columns of genes from supplementary tables. Genes are given as human symbols even where the study used another organism, and not in the table's order.

Column: KONI_A_2393442_SM5719.docx-0-Gene
Genes (8): AR, CD44, GAPDH, KLF4, KLK3, NANOG, POU5F1, SOX2
